Gene lists read by software from the paper's tables and supplementary files (Rummagene). Names were converted to human gene symbols, whatever the organism studied; row order is not kept.

Genes (47): IFI35, NTN4, MAP7D3, POF1B, ABHD15, ATP6V0A4, BRINP3, FGF12, ANKRD30A, PCDH19, DMXL2, TBKBP1, HPDL, APOOL, NMU, SOWAHA, MMP16, PLAAT3, TAF9B, CGREF1, ATP6V0E2, KCNJ3, PRRG1, SH3BGRL, DHRS2, RFTN1, OTOGL, ZNF711, CSTA, FAM184A, GSTM3, COX7B, EDA2R, PRKCA, PDZD4, EFS, TP53I13, ANKRD34B, KLHL13, MAOB, TUBA4A, CT45A10, PXMP4, ABCD1, P2RY6, PCLO, ITGA6
Column: 41598_2019_46912_MOESM3_ESM.xlsx-Sheet1-Table_S1B_Top_50_Over-expressed_genes
Caption: Table S1B

Genes (535): ERRFI1, NOL6, MTHFD2, DDX50, ZNF239, FGFRL1, PIGQ, RNASEH1, RNF43, WWC3, KCTD11, MRPL12, COA4, NMD3, GTPBP4, UTP15, IRS1, PXN, KCTD6, TPBG, SLC10A3, GEMIN5, CHORDC1, RRP15, DBP, ABCE1, NCOR2, LMBR1, TMEM64, GART, VASP, PRKCZ, IFRD2, EIF4E, ATF1, IRF6, WNT7B, AGPAT2, SDC4, PARK7, TGFB3, CCNYL1, SSBP2, BYSL, MTRR, SEMA3B, KIF12, BTG2, MAGED1, ENDOD1, PAK1IP1, COL12A1, ABCG2, TAOK3, WDR35, CHTF18, POLD2, REPIN1, TBL1X, ADSL, SYNGR3, IL27RA, TFRC, DCP2, PPL, TNPO1, OTUD6B, MAD2L1, ETFA, RAN, MTREX, AKAP5, LGALS8, BCCIP, SORL1, MRPL1, SEMA3C, NOXA1, GSAP, SRPRB, HPS3, SLC44A2, PXMP2, WDR12, ELOVL5, STARD10, ARNT2, FHL2, RNF130, TLE1, CDKN1A, PMP22, CCNA1, ATP8B2, SLC25A3, YPEL5, SLC25A42, RABGGTB, PTTG1IP, RHOC, SLC25A36, BUB3, ARHGEF37, POLR1A, CCT6A, SSBP3, HSPA8, KICS2, RCN1, NCOA1, SRP19, UTP20, WDR4, PNRC1, ZNF467, SOX13, GNL2, SYT7, PGM1, AGPAT5, NUDCD1, EFNA1, CHMP4C, MYH9, MTMR1, PIMREG, SIDT1, CHSY1, PACS1, EIF2S1, GALNT12, MAPK11, TES, DDIAS, ERMAP, SLC25A5, USP31, DDX10, CAP2, MOCOS, NECTIN2, CCT2, POC1B, UCHL5, SH2D4A, RHPN1, RFX5, PIM3, MRPL3, PLXNB2, EXOSC5, TFAP4, GPATCH4, RPL37A, MEST, ACTG1, SLC25A32, LRRK2, COA7, LRP8, DYNLT3, GLA, PNN, RND1, ERGIC1, ZFP36L2, DENND2D, PINK1, SUV39H2, NUP35, FEN1, STARD13, EXOSC2, NUAK1, PCNA, SEMA3E, DHODH, SLC12A4, SYNCRIP, FZD7, MIS12, IGF1R, CYP1B1, CSTF3, CTXN1, RERG, SRFBP1, ATAD1, AIMP2, ALKBH2, EGFL7, GFPT1, MCM3, SFXN4, NFKBIA, TIPARP, RFC2, ABCG1, MCM10, SSH3, PPFIBP2, ARNT, CDCA7, CEBPZ, KIAA0513, DTNB, FAM216A, CD36, MCM2, PDK4, JUP, RPE, PPP1R9B, DNAJC10, NT5DC1, MTHFD1, NAT10, RPP40, PWP1, NHSL3, MAP6D1, ZNF76, MB, MRPL19, ADPRHL1, PTPA, PUS7, NEDD4L, FARP1, RAB20, PTS, PCTP, KLHDC2, PMM2, CEBPB, METTL1, DDX21, U2SURP, HMGA1, PPIL1, CCDC86, TMPRSS2, SLC39A8, UMPS, CCND1, PRIM1, HEATR1, IQGAP1, POLR1B, MPHOSPH10, MRPL15, NCOA4, IQSEC1, SLC39A4, NOS1AP, HK1, PPAT, CTDSP2, ATG2A, HBP1, CNP, TCF3, RAI14, CLMN, LYAR, LSG1, BTF3L4, SLC6A14, BRIX1, PERP, DSCAM, RUVBL1, SLC25A17, NUCLEOLIN, SCYL3, CRKL, ZNHIT6, NXT1, TTF2, TRIM24, CTSH, BIK, DRAP1, RAB27B, ZWILCH, PLOD2, ASPH, PTPN18, MXD4, GNL3, MREG, CDH3, GATA2, TUG1, CAMK2G, TIMM8A, CALML5, PHLDB2, IVNS1ABP, RHOBTB3, ARHGAP32, TP53INP1, EPS8L2, ATAD2, PGM2, A4GALT, XPOT, PRDX6, VDAC2, BAG1, MRPS17, FAM20C, TBC1D8, IL1R1, TOP1MT, MIB1, SLC25A29, ITM2C, NIP7, TRAFD1, RXRA, SERBP1, TRMT1, TRERF1, BCL2L11, PPM1K, WDR3, NAB2, CD151, MCM7, RFC4, PDK2, BCL3, JMJD1C, CKAP4, NME1, ABCC3, CRACDL, C1QBP, SPCS3, GAS2L1, CNKSR1, LMAN1, JUNB, EMG1, CGN, HOXC10, TFF1, SLC25A15, SCRN3, AKAP1, SETD6, FURIN, TENT5B, UGCG, EXOSC8, NUMA1, CCDC68, MRPL17, UGDH, CYP2U1, DRAM1, CSNK1D, MTHFSD, EIF2AK1, PUM3, SDAD1, TBC1D2B, CFAP206, MORC2, DKC1, GDPD3, MRPL14, CCDC47, DCAF13, PRSS8, COBLL1, BCAR3, NLN, PIAS3, YARS1, MGAT2, TRNT1, ZNF367, ETF1, LARS1, MCM4, TSR1, CASP9, VPS28, PLBD1, TMEM138, SMOX, NPTXR, PKIB, WDR74, SNRPD1, ATP2A2, NOP58, GAB2, DTL, RIPK4, GAB1, PLXNA1, TMEM164, NINJ1, SEMA4B, USP7, AHCY, NUMBL, NOLC1, ATR, AMPD2, PIK3IP1, MIDN, EHD4, SLC2A10, RAP1GAP, PRMT5, SAP30L, TECPR1, RIOX2, PDCD11, DOK7, ADD1, EIF1AX, RGS12, DNAAF5, ABCF2, ORMDL3, SDK1, MYO1B, AP5B1, LYPD3, ERBB3, ANAPC7, CSRP1, EML6, SNX5, RRS1, LASP1, GEMIN4, FAM111A, RAB3D, ZDHHC7, LYSMD2, ARHGAP12, STS, SYTL5, KYNU, ZFYVE1, CHPT1, DOK4, BCL2, PLPP2, ATP6V0A4, PDSS1, ACAT1, MSI2, TM7SF2, ECE2, SERPINB1, ARHGAP18, LAMB2, ARHGEF16, SH3BP4, CTDSP1, YPEL2, XPR1, UBE2H, TRAM2, CHMP5, PTEN, SEH1L, WDR5, ADCY3, MKRN1, IL13RA1, PRKACA, NKAIN1, SNAI1, CHEK1, RHBDF1, PNPT1, CDV3, GTF3A, NF2, TP53I11, MCM6, TAF1D, ADCY1, CTNND2, E2F6, MRPL16, XBP1, IARS1, UAP1L1, BTG1, SPIRE2, PAICS, TSEN2, YRDC, RBM28, DDX56, AMZ1, MANEAL, TRAF4, ABCA7, KIAA1217, KEAP1, PGCKA1, TTC27, RSL1D1, GEMIN6, ZNF146, CDC42EP4, CBX3, ECSIT, PHLDA1, PSMG3, BCS1L, SLC7A1, UNC13D, ADM2, AGR2, TXNIP, SLC25A24, AHRR, METTL8, HSF2, SRP72, IMP4, SLC17A5, MYH14, RPRM
Column: 41598_2019_46912_MOESM5_ESM.xlsx-Sheet1-Table_S2B_Differentially_expressed_Estrogen_Receptor_Responsive_ERR_genes_FDR_0_001
Caption: were altered in the same direction in all three cell lines (Fig. 5C, Table **S2B**)  Table S2B

Genes (658): SYTL5, CRY2, LASP1, GNL2, ZNF740, RBM12, SORL1, SRP72, NUFIP2, DEAF1, GNL3, TMEM131L, TBC1D2B, FHL2, LYAR, GDPD3, SLC2A6, TTF2, SLC26A11, PHLDA1, MCM3, UNC13D, CRKL, PNPT1, GTF3A, CHST12, ROCK2, NIP7, KLF10, USP1, KEAP1, SVIL, UGDH, NME1, NASP, FARP1, HEATR1, POLE2, NCOA7, LAMB2, PPM1K, NECTIN2, DKC1, TLE1, IL1R1, TNFRSF10A, PDCD11, ACAT1, NCOR2, NCAM2, RNF43, TFAP4, ZFP36L2, ZNF17, WDR6, SLC25A36, PCTP, PRSS8, CYP2U1, SCNN1A, NBN, PLPP2, UBE2H, PRDX6, CCDC47, KLF16, LARS1, PIM3, SLC25A29, MSI2, PCNA, KIAA0513, TBC1D8, PDK2, YPEL5, CNKSR1, TUG1, KLHL24, ARHGAP18, CTDSP2, TRAFD1, SLC7A1, ARL6IP5, GALNT1, AP5B1, DOK7, FKBP5, DHODH, CDV3, RSL1D1, MCM10, CBX3, CHORDC1, MRPL16, PPAT, USP19, ZFPM1, COL12A1, NT5DC1, IL13RA1, INTS15, FRAT1, DSG2, TES, DONSON, ARNT2, POLR2D, SEMA4B, CSTF3, NAB2, BTG1, KNL1, ABCA7, TENT5B, UTP15, BCL3, RRP15, LMNA, DDX56, RRS1, AIMP2, SYNCRIP, ERGIC1, CCNL2, RHBDF1, P4HA2, DDX10, CCDC68, LGALS8, C1QBP, CLMN, ABCG2, PRKACA, CCNYL1, RIPK4, NOLC1, MORC2, ADCY3, MREG, BNIP3, PFKFB3, HK1, ADPRHL1, CALML5, TP53INP1, HEXIM2, TMEM164, FGFRL1, MKRN1, FAM20C, CGN, EXOSC5, CAPN2, U2SURP, POC1B, HAGHL, TNPO1, CCND1, FAM111A, MAD2L1, ADSL, RFX5, NIN, TECPR1, TAF1D, KIF21A, CD36, MPHOSPH10, RHBG, IRS1, SDC2, JUP, GALE, UHRF1, STARD13, WIPI2, POLD2, PNPLA2, CKAP4, GLA, CDH3, SEL1L3, PMP22, IVNS1ABP, SLC44A2, PTPA, MEST, ZFYVE1, CDKN1A, RPS6KA4, ORMDL3, INPPL1, USP30, LSG1, DNAAF5, A4GALT, DSCAM, PLOD2, VDAC2, MCM6, ARHGAP32, KLHDC2, BIK, CHSY1, ZWILCH, PUM3, KLHDC8B, SLC25A15, DIP2A, RPP40, AKAP1, RCN1, RNF130, MTFP1, ATAD2, RAB27B, GFPT1, AKAP5, PLXNB2, PIGQ, CDC42BPG, MRPL14, MAPK11, PTPN18, GCH1, SPIRE2, PPP1R13B, ABCC3, EIF2S1, ZNF76, HMGA1, COA4, MYO1B, CNP, DRAM1, SFXN4, ZFP91, DBP, CSRP1, NOP58, CDCA7, SLC2A10, GLS, RAI14, YWHAZ, SAP30, ATAD1, ARHGAP4, ARG2, ECE2, PPP1R9B, ELOA, MIS12, TTC27, ZGPAT, AMZ1, STS, MYH14, RNASEH1, NUMA1, PNKD, PDZD8, LRP8, WNK1, BCCIP, NPTXR, CAP2, RFC2, BCAR3, RDH11, CYP1B1, CCNE2, TRERF1, MRPL1, NUCLEOLIN, ALKBH2, SDK1, TAOK3, MRPL17, ITM2C, TRNT1, TBL2, EXOSC8, CCDC86, ATP8B2, DCLRE1B, NINJ1, SH3BP4, DENND2D, BCL2, ELF1, CTSH, METTL1, PPL, CHMP4C, ERBB3, TP53I11, BTG2, CSNK1D, UBR2, DTNB, FADS3, XPR1, PNRC1, MRPL15, KCTD11, TRAM2, CASP8, KREMEN1, CCNA1, WWC3, TYMS, SQLE, TRIM24, TFF1, RPRM, GATA2, MCM4, NKAIN1, CDC42EP4, RHOT2, ADRA2C, SIDT1, HSPA8, GSAP, ETFA, SMUG1, RERG, ABCF2, PRKCZ, PERP, PWP1, E2F6, TRAF4, NLN, ATG16L2, IGF1R, LYSMD2, MSH6, PTEN, SERPINB1, GEMIN5, MRPL12, SRP19, ABCD4, TXNIP, RUVBL1, SLC25A24, AHRR, SNX5, UGCG, GAB1, ELAVL1, AMPD2, SLC17A5, CDK10, DRAP1, MTHFSD, PARK7, GAB2, ELOVL5, SUV39H2, SSH3, PRIM1, EIF4E, WTAP, SSBP3, GNG13, PPIL1, ISG20L2, NUAK1, YRDC, SLC39A8, MTREX, SNAI1, CHPT1, CHEK1, GART, SOX13, KIF12, ASPH, NOS1AP, JUNB, LMBR1, UCHL3, CAND1, EFNA1, USP31, NXT1, SLC25A32, PAK1IP1, NEU3, PIK3IP1, PMM2, LAMA5, CEBPZ, SYT7, HBP1, STARD10, PIMREG, SRPRB, LMAN1, VPS28, PXN, SLC25A17, NUMBL, SYTL4, RAD23B, PMS1, RAB3D, TIPARP, NHSL3, SEMA3E, BCL2L11, DDX21, POLR1B, PHLDB2, RAP1GAP, PRMT5, MCM7, WNT7B, EGFL7, LRRC45, TFRC, SH2D4A, KICS2, MRPS17, RAN, GAS2L1, ARNT, ZDHHC8, ZNF146, GEMIN6, SGO1, WDR12, SAMD11, IWS1, GALNT12, TIFA, DVL3, CCT6A, LETMD1, NUDT15, ZDHHC7, EIF2AK1, MB, SSBP2, ABCE1, PPFIBP2, WDR74, CLDN3, DOK4, DDIAS, PACS1, SHOC2, NAP1L4, GEMIN4, NUP35, RFC4, RABGGTB, TOP1MT, MRPL3, MOCOS, SERP1, VASP, TRMT1, SEMA3C, TMEM175, KCTD6, BRIX1, SPCS3, CTDSP1, ZNF302, SNX10, ATP2A2, USP7, SMOX, NAT10, MGAT2, OTUD6B, PINK1, PPM1M, MXD3, CFAP206, RHOBTB3, TNNI1, IFRD2, IARS1, SERBP1, CASZ1, TIMM8A, MIB1, DCAF13, TMEM138, SDC4, ETF1, TMPRSS2, WDR5, AGPAT2, DNAJC10, ARHGEF11, TPBG, MANEAL, MCFD2, SLC6A14, TOM1, POGLUT1, ATR, SLC25A19, ZNF367, TSEN2, POLR1A, IMP4, GTPBP4, EMG1, GINS2, KPNA2, ERRFI1, CAMK2G, CTNND2, EEF1E1, EPS8L2, IL27RA, GAPDH, EIF1AX, ZNHIT6, MTRR, BTF3L4, TM7SF2, MYH9, TSC1, SDAD1, LDHA, PKIB, SHQ1, PDSS1, HS6ST3, AHCY, ABCG1, SLC39A4, CYP27B1, NETO2, CRACDL, ERMAP, YPEL2, DDX50, RHOC, TMEM64, RBM28, SYNGR3, LHFPL2, IRF6, WDR4, ACTG1, EHD4, SEMA3B, KIAA1217, SCYL3, FAM216A, SLC12A4, BYSL, FEN1, DDHD1, ARID1B, XBP1, RPE, RAB20, RXRA, RNF138, MRPL19, UTP20, MTHFD2, ZNF467, EIF5, B4GALNT3, EML6, UCHL5, COBLL1, RIOX2, HSPA14, DYNLT3, MXD4, TGFB3, ENDOD1, NFKBIA, SNRPD1, TBX3, EPS15, BCS1L, NCOA1, GPATCH4, XPOT, FZD7, TMTC3, NUDCD1, PIAS3, MARK4, ARHGEF37, GPR39, ATG2A, LYPD3, ANAPC7, SAP30L, NEDD4L, METTL8, WDR3, ABCA2, CTXN1, ADM2, ADD1, CASP9, MTHFD1, ZNF239, PIP5K1C, EXOSC2, SRFBP1, IQSEC1, PAICS, SLC10A3, NOL6, CCT2, TTC7A, DDX3X, ARHGEF16, PUS7, CEBPB, CLCN7, ATP6V0A4, YARS1, NOP53, EP300, JAK2, SLC25A5, SPECC1, AGR2, PLBD1, ADCY1, EZH2, UMPS, PTTG1IP, TCF3, ARHGAP12, VCL, RAP2C, MCM2, CABLES1, NOXA1, HSF2, BUB3, SEH1L, TSR1, PTS, COA7, RHPN1, KYNU, PSMG3, DTL, AGPAT5
Column: 41598_2019_46912_MOESM5_ESM.xlsx-Sheet1-Unnamed_1
Caption: were altered in the same direction in all three cell lines (Fig. 5C, Table **S2B**)  Table S2B

Genes (616): CAPN2, LMO4, FKBP5, MCM7, CPTP, PTPN18, TBX3, AGPAT2, U2SURP, CCNYL1, TRIM24, C1QBP, CSRP1, DSCAM, SERPINA1, ENDOD1, GAS2L1, CAMK2G, RND1, YPEL2, GTPBP4, ECE2, POLD2, ABCA7, SPIRE2, RPP40, TIMM8A, NAB2, SLC7A6, DRAP1, SNX14, ELF1, KLF10, RUVBL1, MORC2, WNK1, STARD13, HEBP2, GFPT1, ICOSLG, FAM216A, TSEN2, PNPT1, WDR6, KICS2, BCAR3, NXF1, PCTP, NEDD4L, CNDP2, DCAF13, SERPINB1, PIM3, PINK1, TBC1D2B, PPM1K, TYMS, EIF2S1, C1QL1, ZNF146, NCAM2, NR1D1, XPR1, CCNA1, PLOD2, TAOK3, UTP15, GART, SEMA3E, AGPAT5, SUSD4, WWC3, SLC25A32, PPFIBP2, PXN, RPS6KL1, CCDC86, OTUD6B, BCL3, ZFTA, SYNCRIP, CEBPZ, MRPS17, WDR74, NME1, CCNE2, ZNF652, SBK1, MCM2, SHOC2, PKIB, CCT2, TRAFD1, SLC30A1, ARHGEF16, RHBG, CCDC47, GAB1, RAB3D, A4GALT, TBC1D8, SLC2A10, YPEL5, ELOVL5, NT5DC1, CEBPB, UBE2H, ADD1, TSPAN4, GPR39, MRRF, EIF4E2, SPECC1, MAGED1, RABGGTB, IVNS1ABP, NINJ1, SEMA4B, PLXNB2, NBN, ID2, NPLOC4, SLC25A36, PHLDB2, SLC25A24, RHOBTB3, NCOA7, IL13RA1, PLBD1, ZNF467, IRS1, TES, BTF3L4, CSTB, IQSEC1, NOS1AP, DPYSL2, TFAP4, RPE, ATP2B1, RNF130, TCF3, RFX5, ABCC3, BTG2, TOP1MT, SORL1, WWP1, LMNA, TXNIP, PPAT, CFAP206, PIMREG, RBM28, CCND1, SEMA3B, PRSS8, NCOA1, FHL2, LMAN1, ETFA, MRPL17, TECPR1, CLCN2, CCDC68, ETF1, MFGE8, DYNLT3, KIAA0513, NUMBL, QNG1, LRP8, ABCE1, DDX21, RDH11, RPRM, CHKA, E2F6, MAP1LC3B, AGR2, ADPRHL1, MTREX, LMBR1, GCH1, WDR35, HS6ST3, GSAP, METTL1, HAGHL, ATP6V0A4, TSR1, PCNA, SLC39A8, PPL, PIAS3, ATF1, IL1R1, TP53INP1, RIOX2, IRF2BP2, GALNT12, ISG20, PIGZ, FAM78A, ZDHHC7, CDV3, NXT1, MTHFD2, SDC4, CAMKK2, MTRR, CGN, IL27RA, SVIL, FOXK2, FZD7, PDSS1, VASP, PERP, SLC17A5, CRACDL, ERMAP, STS, MXD4, TRERF1, MRPL15, CHSY1, UGCG, NPTXR, P4HA2, WDR5, PUM3, PSMG3, CLMN, NKAIN1, RHPN1, MSI2, WDR3, TRAF4, DOK7, PAICS, PPP1R9B, POLR1C, MIB1, MB, CAP2, JUP, ERBB3, SLC25A42, GATA6, ALKBH2, SH2D4A, DDX56, TLE1, POC1B, ARNT, RRP15, PPP1R13B, BCS1L, DDHD1, KCTD6, CDH3, BNIP3, SRFBP1, ZNHIT6, EXOSC8, MNT, SYTL4, ZNF263, RSL1D1, EIF2AK1, KLHDC2, NLN, SGPP1, LDHA, WNT7B, SERTAD2, EIF1AX, RAB27B, CHPT1, GAB2, MYO1B, PNRC1, ADSL, SCD, SYT7, FADS3, KEAP1, TMEM65, NCOA4, FRAT1, MSH6, RAP2C, CAND1, TMEM64, ARMC10, PLPP2, HPS6, KIF21A, SMOX, BRIX1, PIP5K1C, PNN, DDX10, TIPARP, DSTN, RIPK4, RAP1GAP, SLC7A1, PRIM1, CALML5, ORMDL3, POLR2D, SLC39A4, NUCLEOLIN, RRS1, TNPO1, ZFYVE1, CLCA2, FBH1, MAD2L1, NOP58, ERGIC1, MAP7, POLR1A, DDX50, ATP2A2, PMM2, MKRN1, SLC25A5, NMD3, LSG1, ECSIT, ABHD2, USP31, PNKD, SLC25A29, C1orf52, CRKL, HECTD2, ADCY1, EXOSC2, MAT2A, CABLES2, CHST12, BMP4, CHORDC1, CYP1B1, MPHOSPH10, PUS7, ASPH, CCT6A, FAM20C, RHOC, XBP1, CTDSP2, HBP1, GTF3A, SRP72, ATAD1, KYNU, SSH3, PACS1, FURIN, TMTC3, TENT5B, SRPRB, AKAP5, ABCG2, CDCA7, SLC6A14, BCL2L11, ABCF2, TRMT1, DNAJC10, PIAS1, GEMIN5, FARP1, WDR12, UCHL3, UTP20, PDGFA, ARHGAP12, NOL6, TFF1, TTC27, TMEM138, CTNND2, INSIG1, ZFP91, SCNN1A, DCP2, MACF1, GNG13, ARG2, TRNT1, YRDC, NAT10, EZH2, SUMO3, ADM2, ZFP36L2, TNFRSF12A, CHMP5, ERRFI1, TLN2, NOLC1, COA4, BUB3, USP35, RNF126, TMPRSS2, TRAM2, LYAR, PRKACA, SNX5, UBE2I, SSBP3, ZDHHC8, ZFYVE16, RCN1, EPS15, SIDT1, TBL1X, AIMP2, DDIAS, GAPDH, PXMP2, SGO1, EHD4, RNASEH1, JMJD1C, MEST, PFKFB3, NHSL3, AHCY, KIAA1217, PAWR, RXRA, XPOT, LYPD3, MRPL3, RHBDF1, INPPL1, CDC42EP4, CTSH, LAMB2, MGMT, SH3BP4, CSNK1D, RAN, MAPK11, ATP8B2, EFNA1, GLA, LAMB1, WDR4, MCFD2, TTF2, SKI, MAPK8, SAP30, MRPL14, LARS1, PRKCZ, MRPL12, NUAK1, SCAF11, ARHGEF37, NUMA1, PRMT5, CTDSP1, UGDH, BIK, BAG1, TGFB3, UNC13D, LASP1, CNP, DHODH, PTPA, PIK3IP1, ARNT2, DKC1, TPBG, COA7, YARS1, NF2, SNRPD1, EMG1, PCM1, EPS8L2, STARD10, JUND, DYRK2, ITM2C, STAU2, LHFPL2, MREG, RUNX1, TFRC, MRPL32, FGFRL1, ANAPC7, AKAP1, DOK4, HEATR1, NIP7, METTL8, IQGAP1, KREMEN1, NUDCD1, CHMP4C, B4GALNT3, UCHL5, LYSMD2, LRRC45, VDAC2, CYP2U1, POLR1B, CHEK1, GATA2, LGALS8, SPCS3, CCNO, TM7SF2, CDKN1A, SNAI1, ZC3HAV1L, ICMT, COL12A1, GDPD3, TAF1D, PTEN, NFKBIA, RERG, PDK2, MRPL1, MGRN1, TNFRSF10A, DRAM1, KIF12, AMZ1, UBXN8, SOX13, KLHDC8B, USP1, HPS3, SEMA3C, MOCOS, ARL6IP5, PEX10, ARHGAP18, MXD3, RCOR1, BYSL, CNKSR1, SYTL5, MITF, GNL3, JAK2, ATAD2, HMGA1, PMP22, GPATCH4, RPL37A, SEH1L, PDCD11, UTP4, CDH24, TP53I11, PPIL1, IMP4, PEAK1, RNF43, ZC3H12A, TMEM18, SFXN4, RNF138, BCL2, POGLUT1, PTS, SEL1L3, GALE, ADCY3, SLC2A6, LRRK2, GNL2, IGF1R, NFIL3, CLDN3, FAM111A, NECTIN2, CD36, SAP30L, ATG2A, PWP1, FNDC3A, PAK1IP1, NUFIP2, TMEM164, CRY2, RAB20, MIS12, EXOSC5, IARS1, MTFP1, SDAD1, NUP35, SRP19, SLC44A2, IFRD2, VAMP3, ANXA5, SLC25A15, LARP1
Column: 41598_2019_46912_MOESM5_ESM.xlsx-Sheet1-Unnamed_2
Caption: were altered in the same direction in all three cell lines (Fig. 5C, Table **S2B**)  Table S2B

Genes (425): RNF43, ZNF467, RABGGTB, NUDCD1, PUM3, RHOC, SRFBP1, LRP8, COA4, PRMT5, RRS1, IL27RA, STARD13, MSI2, LSG1, LMAN1, GPATCH4, TGFB3, CCDC86, IARS1, POLD2, PPAT, ZNF146, XPR1, SEMA3B, MOCOS, PNPT1, TRAF4, DDX56, DDX21, EMG1, BCL2L11, ARHGEF16, UTP15, SLC39A8, POC1B, CDCA7, MAD2L1, CEBPZ, DDIAS, ECE2, AKAP5, TNPO1, SDC4, CDV3, GTPBP4, ETF1, RPE, BTF3L4, IVNS1ABP, SLC2A10, CCT6A, WDR4, SOX13, KCTD6, MIB1, IFRD2, U2SURP, ETFA, CEBPB, TFAP4, PPP1R9B, AGPAT5, RIPK4, SORL1, TOP1MT, EXOSC2, ERRFI1, IL1R1, CNP, NPTXR, KIAA1217, NLN, NOL6, PRKACA, XBP1, ARNT2, TES, IMP4, SPIRE2, MB, PCTP, FAM20C, LGALS8, ERBB3, LARS1, PPL, PHLDB2, CHSY1, TMEM138, UGCG, PIM3, DOK7, RIOX2, SNRPD1, ERMAP, TFRC, MKRN1, GTF3A, UTP20, BUB3, ZFP36L2, MREG, IRS1, TM7SF2, SYT7, TTC27, SIDT1, KIAA0513, SEMA3C, CYP1B1, EIF2S1, ATP2A2, PIAS3, RHBDF1, WDR5, NEDD4L, DOK4, ORMDL3, CTDSP2, DYNLT3, DNAJC10, EXOSC5, SH2D4A, PTS, NME1, LAMB2, COL12A1, SLC25A24, GNL2, WDR12, CD36, SRPRB, OTUD6B, RHPN1, TBC1D8, PNRC1, CALML5, CCND1, RAN, STS, SYTL5, PIK3IP1, E2F6, TRAFD1, UBE2H, NUMBL, SSH3, SAP30L, SLC25A15, RAB20, ARNT, NAB2, CTNND2, AIMP2, GAB1, SLC25A29, TMEM164, PPFIBP2, TMEM64, TRIM24, RXRA, DRAP1, MRPL14, ZDHHC7, PSMG3, BCL3, CTSH, YARS1, C1QBP, PLOD2, LYAR, MRPL1, PPM1K, GEMIN5, NUCLEOLIN, ADCY3, NOS1AP, SLC25A36, TLE1, SLC17A5, GLA, PXN, RSL1D1, CGN, ITM2C, NKAIN1, SRP72, MYO1B, SERPINB1, PRKCZ, BRIX1, NINJ1, EIF2AK1, EIF1AX, GALNT12, RRP15, NHSL3, DDX10, TSEN2, MPHOSPH10, CHPT1, ABCA7, EFNA1, ASPH, FARP1, MTHFD2, BTG2, MAPK11, IL13RA1, TP53INP1, CCT2, YPEL5, TP53I11, NT5DC1, KLHDC2, BCL2, UNC13D, AGR2, SFXN4, RAB3D, SSBP3, RHOBTB3, RCN1, ATP6V0A4, ZFYVE1, RBM28, SLC6A14, SNX5, TTF2, MRPS17, HMGA1, CYP2U1, MCM2, NUAK1, PWP1, WDR74, SPCS3, LASP1, TAF1D, CRKL, PAK1IP1, AMZ1, NAT10, NXT1, KYNU, ZNHIT6, PLXNB2, NOP58, TIPARP, BCAR3, CHEK1, CAP2, FHL2, DKC1, TCF3, SLC39A4, GAS2L1, RPRM, MEST, KIF12, CSNK1D, WDR3, ENDOD1, SNAI1, NUP35, UGDH, ADPRHL1, POLR1B, CFAP206, PLPP2, DRAM1, A4GALT, PPIL1, CDH3, ALKBH2, NUMA1, RAP1GAP, EHD4, SDAD1, PMM2, RPP40, MRPL3, SEMA3E, CCNA1, BIK, POLR1A, ARHGAP18, SLC44A2, PRSS8, SH3BP4, GDPD3, CRACDL, PDCD11, PUS7, CSRP1, STARD10, RERG, TXNIP, ABCF2, SRP19, PTPN18, AGPAT2, METTL8, GART, PTPA, AHCY, CAMK2G, TSR1, NECTIN2, TECPR1, TRAM2, TPBG, SMOX, LYSMD2, NFKBIA, TENT5B, MIS12, ERGIC1, CNKSR1, TRNT1, ADD1, MRPL12, ABCC3, COA7, GAB2, ABCG2, WNT7B, SYNCRIP, ABCE1, FGFRL1, SLC25A32, ADSL, CCDC47, AKAP1, RAB27B, SLC7A1, GNL3, CDKN1A, ELOVL5, RFX5, MTRR, GFPT1, ATAD1, GATA2, SLC25A5, DSCAM, CCDC68, LMBR1, PRIM1, SEH1L, ARHGEF37, MRPL15, WWC3, PDSS1, CHORDC1, ATG2A, PKIB, YPEL2, CDC42EP4, NCOA1, PTEN, TBC1D2B, TFF1, JUP, KEAP1, VASP, MRPL17, RNF130, ANAPC7, RNASEH1, FAM216A, RUVBL1, ARHGAP12, PAICS, UCHL5, TIMM8A, ADM2, METTL1, CLMN, LYPD3, TRMT1, TAOK3, CTDSP1, DHODH, IGF1R, BCS1L, CCNYL1, FAM111A, PCNA, DDX50, XPOT, MXD4, MTREX, TMPRSS2, ADCY1, HEATR1, GSAP, PIMREG, NOLC1, ATAD2, PINK1, KICS2, EXOSC8, EPS8L2, CHMP4C, VDAC2, USP31, TRERF1, PLBD1, MORC2, PDK2, BYSL, ATP8B2, HBP1, PERP, SEMA4B, DCAF13, YRDC, IQSEC1, PMP22, FZD7, PACS1, NIP7, MCM7
Column: 41598_2019_46912_MOESM5_ESM.xlsx-Sheet1-Unnamed_3
Caption: were altered in the same direction in all three cell lines (Fig. 5C, Table **S2B**)  Table S2B

Genes (158): SSR3, DHRS2, KCNG1, WWOX, CDC6, FOSL2, COBL, OLFM1, FDFT1, LYPD6, TMPRSS3, PSMA3, PEX11A, ABCA3, CELSR2, HERC6, ADAMTS9, SUSD3, DHCR7, SPG21, SLC22A5, YPEL3, APPBP2, HSPB8, NBPF1, ZNF217, MTSS1, LRRC49, AMFR, ERBB4, B4GALT1, TFAP2C, ATP11A, EPHA3, PKIA, JAK1, PRSS23, ADORA1, APPL2, IGSF3, PHB2, ABCC5, NR5A2, ZNF703, CXXC5, UNC5C, FOXC1, KCNMA1, HSH2D, AOPEP, RAB5IF, STC2, SLC7A5, NBPF4, ANAPC1, SNRPA1, MMP16, ELF3, ELOVL2, EIF2B3, HILPDA, C14orf132, SNX24, FOS, C1orf56, SELENOP, PTP4A1, CEMIP2, CA12, BAMBI, TGIF2, RAPGEFL1, ABAT, TMEM106C, PLEKHF2, SYBU, RARA, PPM1E, TSKU, UCK2, ATP9A, SLC19A2, C1orf115, RET, SERPINA3, SLC2A1, GATA3, NHERF1, SALL4, KCNK6, CYCS, MYBL1, THSD4, OSGIN1, NEIL2, RIMS4, GREB1, PRDM6, MYB, PUS1, EGR3, HOXC13, TGFBI, BCAS3, CTSD, SIAH2, NR3C1, RPS21, OGFOD1, RAB31, CRABP2, SYTL2, MLPH, ANK3, CISH, AHSA1, MME, TPD52L1, IGFBP4, NDRG1, CXCL12, NRIP1, VEPH1, RBBP8, RCL1, WDR77, G6PD, ASB13, CCNG2, ADCY9, ITGA2, SLC12A2, UBE2T, RBM24, SLC26A2, EPS15L1, BCAS1, ANXA9, AMD1, RNF32, MGP, PLK2, ACOX2, PTGES, CAB39L, NOP16, THBS1, PGR, MYC, PDLIM3, DNAJC1, C6orf141, WDR75, FHL1, CMSS1, ARL3, NCOA3, FOXA1
Column: 41598_2019_46912_MOESM4_ESM.xlsx-Sheet1-Table_2A_Differentially_expressed_ERE_genes_FDR_0_001
Caption: that expression changed in the same direction (either up- or downregulated) (Fig. 5B, Table **S2A**)  Table S2A

Genes (163): MYC, PRSS23, RAB5IF, SALL4, ELF3, EPHA3, DNAJC1, RET, NR5A2, RAPGEFL1, SELENOP, WWOX, KCNMA1, TPD52L1, STC2, JAK1, RCL1, PPM1E, PSMA3, EPS15L1, AMFR, AP4B1, HSH2D, GREB1, UNC5C, CISH, SIAH2, AMD1, UCK2, TFAP2C, UBE2T, OGFOD1, SSR3, RNF32, THBS1, KCNK6, EGR3, OLFM1, NBPF4, FDFT1, ANK3, ADCY9, FOXA1, BMP7, SLC16A6, SYTL2, SNX24, TMEM106C, WDR77, PDLIM3, ASB13, RPS21, CDC6, ELOVL2, MYB, TMPRSS3, CXXC5, CA12, THSD4, ADAMTS9, CTSD, MTSS1, LRRFIP2, FOSL2, SLC7A5, PLEKHF2, DHCR7, APPBP2, HSPB8, NRIP1, TGFBI, SLC22A5, ANAPC1, ARL3, ABCA3, NBPF1, BCAS3, RAB31, MMP16, CRABP2, MGP, HILPDA, OSGIN1, PUS1, C6orf141, RIMS4, C14orf132, ZNF703, ACOX2, HOXC13, CCNG2, HERC6, NEIL2, MTMR3, SNRPA1, SLC2A1, FOS, ITGA2, C1orf56, ATP9A, CMSS1, PTPN21, GINS3, ATP11A, GATA3, DHRS2, ZNF217, RAB30, CAB39L, ADORA1, RBBP8, NHERF1, VPS13C, IGFBP4, LYPD6, TGIF2, NOP16, MLPH, ABCC5, C1orf115, BAMBI, SPG21, SLC12A2, TSKU, CEMIP2, PTP4A1, SLC19A2, APPL2, PRDM6, PHB2, ERBB4, IGSF3, CELSR2, ANXA9, FOXC1, LRRC49, NCOA3, CYCS, CXCL12, MME, MKNK2, YPEL3, CRISPLD2, SERPINA3, ABAT, VEPH1, PTGES, RARA, WDR75, IL6ST, AHSA1, PLK2, BCAS1, SLC26A2, SLC38A1, EIF2B3, MYBL1, COBL, B4GALT1, NR3C1, RBM24, PGR, SUSD3
Column: 41598_2019_46912_MOESM4_ESM.xlsx-Sheet1-Unnamed_1
Caption: that expression changed in the same direction (either up- or downregulated) (Fig. 5B, Table **S2A**)  Table S2A

Genes (158): BCAS3, CXCL12, ALDOC, THBS1, C1orf115, PPP1R15B, AMFR, CISH, ATP11A, IGFBP4, RBBP8, RET, MYBL1, BAMBI, TMEM106C, NEIL2, SLC2A1, C14orf132, PHB2, THSD4, PPM1E, CYCS, PUS1, SYTL2, NBPF4, FOS, ATP9A, RARA, LRRC49, SLC26A2, CCNG2, SLC19A2, GREB1, ITGA2, HMCN1, PLK2, ABCC5, C6orf141, EGR3, OLFM1, G6PD, ID1, NDRG1, AMD1, FDFT1, MYC, WDR77, NHERF1, ADORA1, ASB13, UBE2T, B4GALT1, MKNK2, CRABP2, RAPGEFL1, PEX11A, VPS13C, MMP16, ABAT, PKIA, KCNK6, EPHA3, APPL2, UCK2, LRRFIP2, SERPINA3, WWOX, PTP4A1, C1orf56, MTSS1, VMP1, NR5A2, ZNF217, FHL1, MYB, CTSD, NBPF1, CA12, WDR75, ELOVL2, PRSS23, OSGIN1, DHCR7, KCNMA1, HSPB8, SSR3, RBM24, ASCL2, SLC7A5, YPEL3, CAB39L, IGSF3, TFAP2C, TGIF2, SNRPA1, ACOX2, CXXC5, PDLIM3, SYBU, HERC6, ANAPC1, EPS15L1, OGFOD1, DHRS2, RAB30, SELENOP, SLC24A3, RCL1, STC2, KCNG1, CEMIP2, SNX24, RPS21, ANXA9, DNAJC1, BCAS1, ZNF703, AHSA1, HILPDA, UNC5C, SUSD3, SOCS3, TMED8, CMSS1, TMPRSS3, SALL4, RAB31, ANK3, CDC6, GATA3, ERBB4, SIAH2, EIF2B3, NOP16, ELF3, PLEKHF2, FOXC1, FOSL2, CELSR2, APPBP2, TPD52L1, PGR, MME, HOXC13, SLC12A2, FOXA1, TSKU, ADCY9, ABCA3, RIMS4, MGP, NRIP1, LYPD6, COBL, VEPH1, HSH2D, PRDM6, RNF32
Column: 41598_2019_46912_MOESM4_ESM.xlsx-Sheet1-Unnamed_2
Caption: that expression changed in the same direction (either up- or downregulated) (Fig. 5B, Table **S2A**)  Table S2A

Genes (138): RBM24, ASB13, MYBL1, SSR3, NHERF1, YPEL3, ATP9A, TMEM106C, BCAS3, C6orf141, MME, RARA, SNX24, LYPD6, CEMIP2, SLC19A2, MYC, PTP4A1, CDC6, IGSF3, AMD1, PPM1E, ANXA9, C1orf56, PLK2, DHCR7, DHRS2, NOP16, BAMBI, UCK2, CA12, HILPDA, KCNK6, AHSA1, CISH, UNC5C, BCAS1, TPD52L1, WDR77, CMSS1, PGR, MMP16, SLC12A2, THBS1, C1orf115, LRRC49, OGFOD1, SELENOP, ABCA3, TSKU, ABCC5, SUSD3, FOSL2, EIF2B3, DNAJC1, PLEKHF2, PHB2, SLC2A1, HOXC13, ANAPC1, TMPRSS3, ITGA2, TGIF2, MYB, CRABP2, UBE2T, HSPB8, ADCY9, THSD4, RNF32, FOXA1, GATA3, SLC7A5, PUS1, NEIL2, NBPF4, CELSR2, NBPF1, SLC26A2, GREB1, WDR75, FOXC1, ATP11A, RAB31, FDFT1, ZNF217, FOS, RIMS4, AMFR, WWOX, TFAP2C, RPS21, APPL2, MGP, ELF3, NRIP1, HERC6, CXXC5, PRDM6, ADORA1, SYTL2, ZNF703, SALL4, ABAT, ELOVL2, CTSD, SERPINA3, IGFBP4, SNRPA1, PDLIM3, ERBB4, CYCS, EPHA3, CAB39L, OLFM1, C14orf132, CXCL12, ANK3, COBL, HSH2D, MTSS1, APPBP2, VEPH1, STC2, CCNG2, RCL1, RET, RBBP8, EGR3, RAPGEFL1, EPS15L1, KCNMA1, B4GALT1, OSGIN1, SIAH2, NR5A2, ACOX2, PRSS23
Column: 41598_2019_46912_MOESM4_ESM.xlsx-Sheet1-Unnamed_3
Caption: that expression changed in the same direction (either up- or downregulated) (Fig. 5B, Table **S2A**)  Table S2A

Genes (48): ADORA1, SH3TC1, GALNT12, LRATD1, FOLR1, ANTXR1, TGM1, FKBP10, SMOC2, CRABP1, COL5A1, FOS, NDRG1, LEPR, ANXA3, TNFRSF19, TP63, ADM, HMCN1, AREG, RORC, WLS, SLC16A9, CGNL1, IGFBP5, EGR1, AKR1C2, CEMIP, SATB1, MARK1, KNDC1, TRPV3, NECTIN3, KCNE4, PPFIA4, FRAS1, MSMB, TXNIP, MPPED2, BST2, ENTPD8, SERPINA1, SOCS2, COL12A1, SERPINA3, LRRC49, LSM14A, AFAP1L2
Column: 41598_2019_46912_MOESM2_ESM.xlsx-Sheet1-Table_S1A_Top_50_Under-expressed_Genes
Caption: Table S1A

Paper: PMC6702212
